Gene lists read by software from the paper's tables and supplementary files (Rummagene). Names were converted to human gene symbols, whatever the organism studied; row order is not kept.

Genes (7): KRT1, KRT10, KRT14, KRT16, KRT17, KRT5, KRT6C
Column: v1.xml-Table_1-Keratin_Genes

Paper: PMC5509967
